Gene lists read by software from the paper's tables and supplementary files (Rummagene). Names were converted to human gene symbols, whatever the organism studied; row order is not kept.

Genes (15): ACO1, EIF4B, ELAVL1, FUS, KHDRBS3, KHSRP, MBNL1, NONO, PABPC1, RBMX, RBMY1A1, SRSF1, SRSF10, SRSF9, YTHDC1
Column: DataSheet_1.xlsx-FRY-AS1-LNC01545-WDR11-AS1-NDUF-RBP_Name
Caption: the accuracy of gene screening, we predicted the target proteins of the 5 lncRNAs (**Tables S1**)  Prediction of target proteins for FRY-AS1, LNC01545, WDR11-AS1, and NDUFA6-DT  Click here for additional data file

Genes (23): ACO1, EIF4B, ELAVL1, ELAVL2, FUS, KHDRBS3, KHSRP, MBNL1, NONO, PABPC1, QKI, RBM4, RBMX, RBMY1A1, SNRPA, SRSF1, SRSF10, SRSF2, SRSF7, SRSF9, YBX1, YTHDC1, ZFP36
Column: DataSheet_2.xlsx-Sheet2-RBP_Name
Caption: Prediction of target proteins for TBX5-AS1  Click here for additional data file

Paper: PMC7773845
